Paper: PMC11631921
Gene lists read by software from the paper's tables and supplementary files (Rummagene). Names were converted to human gene symbols, whatever the organism studied; row order is not kept.

Column: fonc-14-1488137.nxml-Table_3-Gene_Symbol
Genes (9): C11orf24, CACNA2D1, CCND2, ENPEP, NACAD, SDC1, SGCE, XG, ZMAT3
